Paper: PMC4279382
Gene lists read by software from the paper's tables and supplementary files (Rummagene). Names were converted to human gene symbols, whatever the organism studied; row order is not kept.

Column: oncotarget-05-10407.pdf-0-Kinase; oncotarget-05-10407.nxml--Kinase
Caption: S**1**  Kinase inhibition profile of S116836ABL1-nonphosphorylatedABL1 (T315I)-nonphosphorylatedSRCLYNHCKLCKBLKFLT3TIE2KITPDGFRαPDGFRβPLK1CDK2
Genes (10): BLK, CDK2, FLT3, HCK, KIT, LCK, LYN, PLK1, SRC, TEK
